Paper: PMC3545945
Gene lists read by software from the paper's tables and supplementary files (Rummagene). Names were converted to human gene symbols, whatever the organism studied; row order is not kept.

Column: viru-3-635.nxml--Gene
Caption: and TLR4, other surface TLRs play a role in the development of fungal infections30 (**Table 1**)  Table 1. Polymorphisms associated with susceptibility to fungal infectionsTLR1TLR3TLR4TLR6TLR9Dectin1Dectin1 Y238XCARD9CXCL10
Genes (7): TLR1, TLR3, CXCL10, TLR6, CARD9, TLR9, TLR4
